Source: Rummagene, which extracts columns of genes from supplementary tables. Genes are given as human symbols even where the study used another organism, and not in the table's order.

Genes (101): ZP2, KIF4A, SLBP, TSPAN9, CEP104, SSPN, SLC15A5, LRRC34, SIRT6, PLPP4, STYK1, RHAG, DCP2, CD44, WASHC5, THADA, HNRNPH2, TMPO, HSPB3, UPK1B, NUB1, YAE1, METTL21C, SLC2A12, VSIG1, TXNDC5, HAUS8, SLC16A4, IDNK, THAP12, USP8, COL3A1, VEPH1, USP1, ASB3, RPL9, RHCE, GGT5, ACE2, XRCC5, PWP1, ABCB7, C1GALT1, TMEM181, LRRN4, CD74, AMD1, ATXN7L1, CTNS, ABRA, ZNF277, PRMT9, KLHL34, CEP57L1, DTHD1, CAPS2, SLC7A6OS, ZNF839, IFNG, MOSPD1, EFCAB7, SIRT1, FAM120B, PSMB2, EDEM1, STN1, NOC4L, GIPC2, MAP3K14, PUS7L, COQ2, PNLDC1, CENPF, OGFOD2, MCFD2, TOMM70, AMN1, YARS1, MDM2, SPP2, TAF1D, IMPA2, IL17RD, HEMK1, ARV1, LIMCH1, CEP63, TPP2, PDSS1, POLR1E, NAGA, TICRR, PRIMPOL, FAM114A2, UMODL1, RHBG, CDK15, ELMOD1, PCTP, RWDD1, PYROXD1
Column: 41598_2019_38680_MOESM1_ESM.docx-16-Accipitrids
Caption: and O. sunia, respectively, after filtering out low quality and duplicated reads (Supplementary Tables **S1**)  Supplementary information

Paper: PMC6381159
